Paper: PMC8461892
Gene lists read by software from the paper's tables and supplementary files (Rummagene). Names were converted to human gene symbols, whatever the organism studied; row order is not kept.

Column: 12920_2021_Article_1084.nxml--Gene_Name
Caption: and the diagnosis of PCD was possible in 1/3 individuals (causative gene RPGR) (Table **4**)  Genetic testing results from 100,000 Genomes Project whole genome sequencing, clinical history and PCD diagnostic test results for each proband A-E in the Wessex non-CF bronchiectasis cohort found to have results consistent with a diagnosis of PCDAllele 1 [Classification]DNAH5DNAI1RPGRCFAP53CEP164
Genes (5): CFTR PIK3CD SCNN1A SCNN1B SCNN1G

Column: 12920_2021_Article_1084.nxml--Genetics
Genes (5): CEP164 CFAP53 DNAH5 DNAI1 RPGR
